Paper: PMC13685215
Gene lists read by software from the paper's tables and supplementary files (Rummagene). Names were converted to human gene symbols, whatever the organism studied; row order is not kept.

Column: 42238_2026_477_MOESM2_ESM.xlsx-Sheet1-Unnamed_1
Genes (227): FAP CHIT1 FOXQ1 SACK1A AIF1L HLA-B UGT2B28 TUBB2B KCNE1 HBQ1 ENPP3 CACNG6 SPIC KRT13 NR4A2 EPB41L4B KLHDC7A IL1R2 ADAD2 TBC1D3L CDH20 TMEM139 ASXL3 CA12 SORCS3 WFDC1 ZMAT4 C1orf116 ZNF608 WFDC3 MMP8 DBH BOLL EPHA2 PARVA PLD5 UCHL1 FGF13 YTHDC1 FREM3 OR52B2 SARDH ECHDC3 UBE2QL1 ANTXRL TEK HBB LENG8 UGT2B11 RNASE1 SMIM1 NECTIN2 ADAMTS2 HBA2 SAMD15 GRB10 MESP1 RSPO3 CD177 NPIPA5 TAP2 FOLR3 AJAP1 DPYS ACE2 TPST1 NEBL FBXO16 IL12B DEFA1 GRIN1 MYOZ2 CD163 CUTA VSIG4 CDH5 CCER2 GPER1 DYRK3 BRME1 HTRA1 BCL2L14 SLC6A9 CLTRN COL9A1 INSC SLC2A14 MET MCHR1 KCNK17 IGFBP2 ADGB KCNK10 PZP LOC105373989 SLC10A4 U2AF1 SIAH3 SDC1 RBM20 ARHGEF37 RORB SLC24A5 DNAAF4 ABCC11 TMT1B SCGB1A1 ORM1 PTPRF LPL NUPR1 SIGLEC11 C7orf57 TEAD1 MAOA BEGAIN PBX2 KLF1 TMEM132C KIF26A ARG1 CYP7B1 A2M SIGLEC12 VNN1 NSF SH3RF2 SINHCAF DAAM2 NATD1 HBA1 TIMP3 GALNT14 COLEC12 LORICRIN IFI27 OLAH PANK4 FAM3B SFRP1 TUBB2A GLDN CES1 ALOX15B CACNG8 ALOX15 CSF2RA MCEMP1 CDRT4 CPA5 SDCCAG8 KLF14 SGIP1 PGLYRP4 SLC25A6 GLDC CCN2 CROCC2 NTNG1 PPARG A2ML1 ADARB2 PLAAT1 HPN PCSK1N SEPTIN5 NOS1AP RELN HLA-E IL18R1 COL4A2 LTF MMP9 LYPD2 SRGAP1 TMCC2 PLPPR4 CLXN C11orf91 PGA5 COL13A1 TCN2 TMIGD3 GRHL2 HSD17B14 HHIP FLT3 KRT80 RUNDC3A EFHB HBD VSTM2L STAC BHLHA15 PCDHGB7 LRRC26 PLAAT2 INHBB RETN SLCO2A1 CDKL2 IL34 MLNR DUSP13B RSPH14 C3orf70 PCDHGA9 CYP2C8 SCARA5 SERPINB10 ARPP21 A4GALT ANKRD2 STK31 ST8SIA5 FGFR2 GLI3 ARPIN HRK SLC27A3 TMEM119 LOC102723475 IL4 MS4A2 PCDH18 SIGLEC8 NECAB2
